Paper: PMC6967404 (part 2 of 5)
Gene lists read by software from the paper's tables and supplementary files (Rummagene). Names were converted to human gene symbols, whatever the organism studied; row order is not kept.

Column: Table_2.xlsx-D14VSD1-Unnamed_1
Caption: genes were differentially expressed (Q < 0.01, fold change > 2) (Figure 1 and **Table S2**)  Click here for additional data file
Genes (1347): A2ML1, AANAT, ABAT, ABCA1, ABCC5, ABCF2, ABCF3, ABCG1, ABCG5, ABHD13, ABHD18, ABHD3, ABHD6, ABI3, ABI3BP, ABLIM1, ABR, ABRA, ABTB3, ACAA2, ACACA, ACAD9, ACADL, ACKR3, ACOT11, ACOT13, ACSL1, ACSS2, ACTA1, ACTC1, ACTG2, ACVR2B, ACVRL1, ACYP2, ADAM12, ADAM33, ADAMTS1, ADAMTS13, ADAMTS14, ADAMTS15, ADAMTS18, ADAMTS2, ADAMTS3, ADAMTS9, ADAMTSL5, ADCY3, ADGRA1, ADGRA2, ADGRG2, ADGRL3, ADPRHL1, ADPRM, AFAP1L1, AFG1L, AGL, AGRN, AGTR1, AGTR2, AHSG, AK1, AK8, AKAP1, AKAP6, AKR1D1, AKT3, ALDH1A1, ALDOC, ALG6, ALKBH5, ALPK1, AMER3, AMOTL1, AMPD1, AMPH, ANGPT2, ANGPT4, ANGPTL2, ANGPTL4, ANGPTL7, ANK2, ANKRD2, ANKRD9, ANPEP, ANXA7, AP3S2, APBA2, APBB1, APLNR, APOLD1, APPL2, AQP11, AR, ARHGAP23, ARHGAP26, ARHGEF10, ARHGEF16, ARHGEF26, ARHGEF9, ARID5B, ARIH2, ARL6IP4, ARRDC2, ARSJ, ARX, ASAP1, ASAP2, ASAP3, ASB1, ASB10, ASB12, ASB2, ASIC1, ASIC4, ASPN, ASXL3, ATN1, ATP13A2, ATP1B1, ATP1B4, ATP2A2, ATP2B1, ATP8B2, ATP9A, AXDND1, AXIN2, AZIN2, B2M, B3GNT4, B4GALNT4, B4GALT6, BAALC, BAHCC1, BAIAP2L1, BCAR1, BCAS1, BCHE, BCKDHB, BCL11A, BCL2, BCL6, BCLAF1, BDNF, BEST3, BLCAP, BLMH, BMERB1, BMPER, BNC2, BPGM, BPTF, BRCA2, BRMS1L, BTBD6, C12orf75, C1QA, C1QB, C1QC, C1QTNF8, C1S, C1orf198, C7orf25, CA4, CAB39L, CACNA1C, CACNA1G, CACNA2D2, CACNG1, CAD, CADM1, CADM3, CALCR, CALD1, CAMK1, CAMK1D, CAMKK1, CAPZA2, CASQ2, CAST, CAV2, CBFB, CCDC112, CCDC181, CCDC88A, CCDC92, CCN2, CCN5, CCND1, CCNL2, CCSAP, CD109, CD151, CD38, CD3E, CD74, CD79B, CD83, CD9, CD99, CDC42EP3, CDCA7, CDCA7L, CDH10, CDH11, CDH19, CDK2, CDK6, CDKN1A, CDO1, CDON, CDPF1, CDR2, CDT1, CDYL2, CEBPB, CEP126, CEP131, CEP290, CEP70, CEP89, CERCAM, CETP, CFAP100, CFAP70, CFTR, CGN, CGNL1, CHAC1, CHDH, CHEK1, CHN1, CHP1, CHRD, CHRM4, CHST7, CHST9, CILP2, CIRBP, CITED2, CKMT2, CLDN19, CLEC19A, CLEC3A, CLIC3, CLIC5, CLIP2, CLIP4, CLK1, CLMN, CLSPN, CLUH, CMPK2, CMSS1, CNMD, CNN3, CNP, CNR1, COBLL1, COCH, COL11A1, COL12A1, COL14A1, COL19A1, COL20A1, COL22A1, COL25A1, COL4A5, COL4A6, COL5A1, COLQ, COMTD1, COX14, COX6A1, COX7A2, CPM, CPN1, CPZ, CRCP, CREB5, CREM, CRHR2, CRISPLD1, CRISPLD2, CRLF1, CROT, CRTAC1, CRTAP, CRYL1, CS, CSMD2, CSRP2, CSRP3, CTBP2, CTNNAL1, CTNND2, CUBN, CXCL12, CXCL14, CYBRD1, CYP7B1, DAB2, DAB2IP, DACH1, DACT1, DAPK3, DBI, DBT, DBX1, DCBLD1, DCBLD2, DCN, DDHD1, DDIT4, DDO, DDR2, DECR1, DENND2A, DEPDC7, DGAT2, DGLUCY, DHCR24, DHRS7, DIO2, DIS3, DKC1, DLC1, DLEC1, DLGAP2, DLK1, DMGDH, DMRT2, DNAJA4, DNAJB13, DNAJB2, DNAJC6, DNER, DNMT3A, DOCK2, DOCK3, DOK5, DOT1L, DPEP1, DPP10, DRC5, DTL, DTNA, DUSP22, DUSP26, DUSP3, DUSP5, DUSP7, DYNC1I1, E2F8, EBF1, EBF3, ECHDC3, ECHS1, ECM2, ECRG4, EDIL3, EDNRA, EEF2K, EFCAB5, EFEMP1, EGFL7, EGFLAM, EGR1, ELFN1, ELK3, ELMO3, EMC2, EMILIN3, ENDOD1, ENOX1, ENTPD6, ENTREP2, EPB41L1, EPB41L5, EPDR1, EPHA5, EPHA7, EPHB2, ERBB3, ESAM, ESRRB, ESRRG, ETFA, ETFDH, ETFRF1, ETS1, ETS2, ETV1, EWSR1, EXOSC1, EYA1, F2RL2, FAAP100, FABP3, FABP5, FAM110A, FAM131B, FAM168B, FAM171A1, FAM20A, FAM217B, FAM219A, FAM43A, FAM53A, FAR1, FARP1, FAT4, FBLN1, FBN2, FBP1, FBP2, FBRSL1, FBXO40, FBXO5, FBXW4, FDPS, FERMT2, FEZ1, FGF9, FGFR1, FGFR3, FGFR4, FGFRL1, FGL1, FHL1, FHL2, FIGNL2, FITM2, FJX1, FKBP1B, FLT4, FMN2, FMNL2, FMO3, FMO4, FMOD, FNBP4, FNDC1, FNDC5, FOLH1, FOS, FOXG1, FOXO6, FOXP1, FOXP2, FOXP4, FRMD4A, FRMD5, FRMD6, FRMPD4, FSCN1, FST, FSTL3, FSTL5, FUBP3, G0S2, GABRA1, GABRD, GADD45B, GADL1, GALNT17, GANC, GAPDH, GAS1, GAS2, GAS2L3, GBGT1, GCH1, GDAP1L1, GDPD5, GFPT2, GFRA1, GGT5, GINS1, GINS2, GJA4, GJC2, GK5, GLCCI1, GLDC, GLDN, GLI2, GLIS2, GLO1, GLRX, GLRX5, GLS, GLUL, GM2A, GNAI1, GNAT2, GNAT3, GNAZ, GNG5, GNPAT, GOLGA4, GOLM1, GPAM, GPATCH8, GPD2, GPI, GPM6A, GPR146, GPR155, GPR160, GPR183, GPR20, GPR39, GPR85, GPRC5B, GPRC5C, GPT2, GRAMD1B, GRAMD2A, GREB1L, GRHPR, GRIK4, GRIN2A, GRIN3B, GRIP1, GRIP2, GRM4, GRTP1, GSTZ1, GUCY1A1, GXYLT2, HADHA, HADHB, HAGH, HBEGF, HCN3, HDAC4, HDAC9, HDGFL3, HEPACAM, HES5, HGF, HINT2, HIP1, HIPK2, HK1, HLA-DMA, HLF, HLX, HMGB1, HMGN2, HNMT, HNRNPA3, HNRNPDL, HOGA1, HOMER1, HOMER2, HOMER3, HOPX, HOXA2, HOXA4, HOXC6, HOXD10, HOXD8, HOXD9, HPGD, HPS1, HS6ST2, HSPA2, HSPB2, HSPB7, HTRA3, HYAL1, HYCC1, ICE2, ID2, ID4, IFT20, IFT74, IFT81, IGF2BP2, IGF2BP3, IGFBP2, IGFBP4, IL22RA1, IL6R, INAVA, INKA1, INKA2, INSIG1, INSYN1, IQCH, IQUB, IRF9, ISM1, ISYNA1, ITFG1, ITGA11, ITGA8, ITGB1BP2, ITGB2, ITGB3BP, ITGB6, ITGB8, ITM2C, ITPR3, JAG1, JCHAIN, JMJD8, JPH3, JUP, KANK1, KANK4, KAT6B, KAZALD1, KAZN, KBTBD11, KCNAB1, KCNC2, KCNE3, KCNG1, KCNJ12, KCNJ2, KCNJ5, KCNK2, KCNN1, KCNQ5, KCTD19, KCTD20, KHDC4, KHDRBS2, KIAA0408, KIAA0513, KIAA0586, KIAA0753, KIF2A, KIF3B, KIRREL1, KITLG, KLF13, KLF2, KLF4, KLHDC8A, KLHDC8B, KLHL22, KLHL33, KLHL4, KRAS, KREMEN1, KRT12, KY, LAMB2, LAMB3, LASP1, LBH, LCAT, LDB2, LDHB, LGI2, LHFPL2, LHFPL5, LIFR, LINGO1, LMAN1, LMCD1, LMO7, LMOD2, LMTK1, LNX1, LOX, LOXHD1, LPAR4, LPL, LRCH3, LRP11, LRRC2, LRRC3B, LRRC4C, LRRC58, LRRC8D, LSAMP, LSM14B, LTBP1, LTBP2, LUC7L3, LUZP1, LVRN, LY96, LYVE1, MACF1, MACROH2A2, MAF, MAGI1, MAK, MAML2, MAML3, MANBA, MAP2K6, MAP3K8, MAP4K4, MAPK1IP1L, MAPKAPK3, MAPT, MARCKS, MASP2, MAT1A, MATN2, MATN4, MB21D2, MCCC1, MCEE, MCF2L, MCM5, MDFI, MDFIC, MDGA2, ME1, ME3, MECOM, MELTF, MEOX2, METTL6, MFAP2, MFN1, MGLL, MGP, MICALL2, MID2, MIF4GD, MIGA2, MIPEP, MKNK1, MKX, MMP24, MND1, MOV10, MPEG1, MPHOSPH10, MPP1, MPPE1, MRPL15, MSS51, MTA1, MTCL1, MTHFD2, MTPN, MUTYH, MYBPC1, MYBPH, MYCBPAP, MYCN, MYCT1, MYH11, MYL1, MYL10, MYL2, MYLK, MYLK3, MYLK4, MYO15A, MYO1D, MYOM3, MYOT, MYOZ1, MYOZ2, N4BP2L1, NAALADL2, NALF2, NAMPT, NAPEPLD, NCAM1, NCAM2, NCF4, NCKIPSD, NCMAP, NCOR2, NDRG1, NDRG4, NDST1, NEBL, NEGR1, NEO1, NETO2, NEXN, NFASC, NFYC, NGEF, NHS, NHSL1, NHSL3, NIBAN1, NIN, NINJ2, NLGN3, NLRC5, NMNAT3, NOCT, NOS1, NOS2, NOVA1, NPR2, NPTX1, NR2F1, NR2F2, NR5A2, NRG1, NRG3, NRGN, NRN1, NRP2, NRSN1, NSL1, NT5C1A, NT5C2, NT5C3A, NTM, NTMT2, NTRK3, NUAK1, NUCLEOLIN, NUDT13, NUP160, OAF, OBI1, OBSL1, OGN, OGT, OIT3, OLFM1, OLFML2A, OLFML2B, OLFML3, OPHN1, OSBP2, OSBPL5, OSR1, OSR2, OTUD1, P3H2, P3H4, PACS1, PADI3, PALM, PALMD, PAMR1, PANK1, PANX1, PANX3, PAPLN, PAPPA, PAQR7, PARK7, PATZ1, PCDH15, PCDH18, PCDH19, PCDH9, PCDHGC3, PCGF3, PCSK1, PCSK6, PCYOX1L, PDE10A, PDE4C, PDE4D, PDE6C, PDE8B, PDGFB, PDLIM3, PDZD11, PDZD7, PDZRN4, PEAR1, PER2, PER3, PEX2, PEX7, PFKFB3, PFN2, PGAM1, PGAP3, PGGHG, PGM1, PGM2L1, PGP, PGPEP1L, PHKA1, PHKB, PHKG1, PHLDB2, PHOSPHO1, PIANP, PIBF1, PID1, PIGF, PIK3C2B, PIK3R1, PITPNB, PITPNM1, PITX2, PKD2, PKHD1, PKM, PLA2G4A, PLA2G4F, PLAG1, PLCB4, PLCG1, PLEKHA6, PLEKHD1, PLK4, PLN, PLOD2, PLP1, PLPP2, PLPP7, PLPPR3, PLPPR4, PLSCR5, PLXNA4, PMEL, PNISR, PNN, POLA1, POLE3, POLG2, POPDC3, POSTN, PPARA, PPARG, PPARGC1A, PPDPFL, PPIF, PPM1E, PPM1J, PPP1CB, PPP1R1C, PPP1R36, PPP1R3A, PPP1R3C, PPP2R2C, PRDM11, PRDM4, PRDM8, PRELID3B, PRELP, PRICKLE1, PRICKLE2, PRIMA1, PRKAB2, PRKAG3, PRKAR1B, PRKCQ, PRKG1, PRMT8, PROSER1, PRPS2, PRR5L, PRRX1, PRUNE2, PRXL2A, PTCH2, PTGER3, PTGR2, PTGS2, PTK7, PTMA, PTN, PTP4A3, PTPN13, PTPN21, PTPRF, PTPRN, PTPRQ, PTPRS, PTPRT, PTPRU, PTPRZ1, PTTG1IP, PTX3, PUSL1, PYCR3, QKI, RAB19, RAB20, RAB30, RABEPK, RAD51D, RALA, RAMP3, RAP1GAP, RAPGEF3, RARB, RASD1, RASGRF2, RBBP7, RBL1, RBM38, RBM47, RBM5, RBMS1, RBMS3, RBP1, RBPJ, RBPMS2, RCAN1, RCAN2, RCC2, RCN1, RCSD1, RD3L, RECK, RELN, REPS2, RERG, RFC5, RFESD, RFX2, RGL1, RGMA, RGS3, RHAG, RHBDF1, RHOBTB3, RHOQ, RIT1, RMI2, RNF168, RNF19B, RNF213, RNF223, RNF44, RNPC3, ROBO2, ROCK1, ROR1, ROS1, RPL22, RPL3, RPL3L, RPS27L, RRAGD, RRBP1, RRM2B, RRS1, RSPO3, RYR3, S1PR4, SACM1L, SAMD4A, SAMD8, SAR1B, SARM1, SATB1, SBK2, SCD5, SCN3B, SCRN3, SDC1, SDC3, SDK2, SDR42E1, SEC62, SEMA3B, SEMA3D, SEMA5A, SEMA5B, SERP1, SERPINE2, SERPINI1, SERTAD2, SERTAD4, SETBP1, SETD7, SFRP2, SGCE, SH3BGR, SH3PXD2B, SHISA2, SHMT1, SIRT5, SKI, SLC12A5, SLC16A2, SLC16A7, SLC19A2, SLC1A2, SLC25A17, SLC25A22, SLC25A25, SLC25A30, SLC25A34, SLC25A42, SLC25A47, SLC25A5, SLC26A5, SLC29A4, SLC2A12, SLC31A1, SLC35A3, SLC35F1, SLC35G1, SLC37A4, SLC38A2, SLC38A3, SLC44A3, SLC45A3, SLC47A2, SLC4A7, SLC52A3, SLC5A6, SLC60A1, SLC60A2, SLC6A14, SLC6A6, SLC6A7, SLC6A9, SLC7A3, SLC7A5, SLC9A2, SLC9A8, SLCO4A1, SLIT1, SLIT3, SLITRK3, SLITRK4, SLITRK5, SMARCA1, SMC2, SMC3, SMC5, SMIM5, SMOX, SMPD1, SMPX, SNCA, SNCG, SNED1, SNX7, SOAT1, SORBS2, SORT1, SOX10, SOX18, SOX4, SOX5, SOX8, SP1, SPATA1, SPATA46, SPATA7, SPATS2L, SPIC, SPON2, SPRING1, SPRN, SPRY1, SPRY3, SQLE, SREBF2, SRR, SRRM1, SRSF11, SRSF5, SS18, ST3GAL4, ST8SIA5, STARD8, STC2, STK10, STK17A, STK3, STRIP2, STXBP5L, SUFU, SULF1, SUSD1, SVIL, SYK, SYNJ2, SYNPO2, SYNPO2L, SYNPR, SYT1, SYT6, TACC1, TAF1C, TAP1, TAP2, TAPBPL, TBX1, TBX2, TBX3, TBX5, TBXA2R, TCHP, TDRKH, TECRL, TENT4A, TENT5B, TES, TESK2, TET2, TFAM, TGFA, TGFBR2, THBS1, THBS2, THBS4, THSD4, THSD7B, TIMM8A, TIMM9, TIMP3, TIMP4, TLCD2, TLE3, TLE5, TLR3, TM6SF1, TMC1, TMC6, TMEM108, TMEM117, TMEM130, TMEM132C, TMEM164, TMEM171, TMEM204, TMEM220, TMEM254, TMEM255A, TMEM26, TMEM65, TMEM98, TMOD4, TMPRSS7, TNC, TNFAIP2, TNFRSF21, TNFRSF6B, TNMD, TNNC1, TNNI1, TNNI2, TNNT3, TNRC6C, TNS1, TOM1, TOM1L1, TP53BP2, TPBG, TPH1, TPM2, TPPP, TPPP3, TRAF1, TRIM2, TRIM36, TRIM63, TRIM71, TRPM5, TRPM8, TSHZ2, TSHZ3, TSPAN4, TTC28, TTC39C, TTL, TTLL9, TTPA, TTYH2, TULP1, TULP4, TWIST1, UBA5, UBAC1, UBALD2, UBASH3B, UBE2C, UBE2E2, UBXN2A, UCHL1, UCP3, UGDH, UGP2, UGT8, UHRF1, ULK1, UMODL1, UNC13A, UNC45B, UNC5A, UPF3B, UPP2, UQCRFS1, UROS, USP1, USP16, USP8, VANGL2, VAPB, VAT1L, VAV2, VCAN, VEGFA, VGLL2, VIL1, VIT, VOPP1, VSIG10, VSTM4, VTN, VWCE, WBP1L, WDCP, WDFY4, WFS1, WIPI1, WNK4, WSB1, XDH, XIRP1, XKR7, XPA, XXYLT1, YWHAQ, ZBTB16, ZBTB18, ZBTB7A, ZC2HC1A, ZC3H12B, ZCCHC17, ZDHHC20, ZDHHC8, ZEB1, ZFHX4, ZFYVE27, ZHX1, ZMAT4, ZMIZ1, ZNF362, ZNF385C, ZNF423, ZNF703, ZNF804A, ZNF821, ZNFX1, ZNRF2

Column: Table_2.xlsx-D56VSD1-Unnamed_1
Caption: genes were differentially expressed (Q < 0.01, fold change > 2) (Figure 1 and **Table S2**)  Click here for additional data file
Genes (1343): A2ML1, AANAT, ABAT, ABCA12, ABCC1, ABCC5, ABCC8, ABCF2, ABCF3, ABCG5, ABHD18, ABHD3, ABHD6, ABTB3, ACAA2, ACAD11, ACAD9, ACADL, ACADS, ACAT1, ACBD7, ACKR2, ACKR3, ACO2, ACOD1, ACOT11, ACOT13, ACSL1, ACSL5, ACSM4, ACTA1, ACTC1, ACTG2, ACTR2, ACVR2B, ACYP2, ADAMTS1, ADAMTS13, ADAMTS2, ADAMTS20, ADAMTS3, ADAMTS5, ADAMTS8, ADAMTS9, ADAMTSL5, ADCY2, ADCY3, ADCY7, ADD2, ADGRA1, ADGRA2, ADGRL3, ADK, ADPRHL1, ADRA2C, AFAP1, AFAP1L1, AGL, AGPAT2, AGPAT5, AGRN, AGTR1, AGTR2, AGXT2, AHSA1, AHSG, AK1, AK8, AKAP1, AKR1D1, AKT3, ALDH1A1, ALDH7A1, ALKBH4, ALKBH5, ALPK1, AMER3, AMOTL1, AMPD1, AMPH, ANGPTL2, ANGPTL7, ANK2, ANKRD9, ANKS1B, ANOS1, AP3S2, APBA2, APLNR, APOLD1, AQP11, AR, ARAP2, ARHGAP15, ARHGAP45, ARHGEF10, ARHGEF26, ARID5B, ARIH2, ARPC1B, ARX, ASB1, ASB10, ASB12, ASB14, ASB2, ASIC1, ASNS, ASPA, ASPM, ASS1, ASXL3, ATAD5, ATG10, ATN1, ATP1B1, ATP1B4, ATP2B1, ATP6V0D2, ATP9A, ATXN10, AXDND1, AXIN2, B2M, B4GALNT3, BAALC, BAHCC1, BANK1, BAZ2B, BCAR1, BCAS1, BCAT1, BCHE, BCKDHB, BCL11B, BCL2, BDNF, BFSP1, BLCAP, BLMH, BLNK, BMERB1, BPGM, BRCA2, BST1, BTK, BZW2, C17orf58, C1QA, C1QB, C1QC, C1QTNF8, C1S, C3AR1, C5, C7orf25, CA10, CA2, CA4, CACNA1C, CACNA1G, CACNA2D2, CACNG5, CADM1, CALML4, CAMK1, CAPZA2, CARD11, CASQ2, CAT, CAV2, CBFB, CBX2, CC2D2A, CCDC148, CCDC181, CCDC198, CCDC92, CCN2, CCND1, CCND3, CCR7, CD109, CD151, CD274, CD38, CD3E, CD44, CD5, CD74, CD83, CD86, CD9, CD93, CDC42EP3, CDCP1, CDCP2, CDH11, CDH15, CDH19, CDH2, CDK2AP1, CDK6, CDKN1A, CDKN2A, CDO1, CDON, CEBPD, CELSR1, CENPF, CEP131, CEP162, CEP85, CEP89, CERCAM, CETP, CFAP100, CFAP107, CFAP410, CFAP70, CGN, CHDH, CHL1, CHMP6, CHN1, CHP1, CHRM4, CHRNA9, CHRND, CHST1, CIDEA, CIITA, CILP2, CIRBP, CITED2, CKAP2, CKMT2, CLDN1, CLDN19, CLEC19A, CLIC3, CLIC5, CLIP4, CLK1, CLN6, CLU, CLUH, CMPK2, CNMD, CNN2, CNR1, COBLL1, COCH, COL11A1, COL12A1, COL14A1, COL15A1, COL19A1, COL1A2, COL20A1, COL22A1, COL24A1, COL25A1, COL28A1, COL4A5, COL4A6, COL5A1, COLQ, COMTD1, COPS5, COPS8, COQ10A, COQ8A, CORIN, COX14, COX6A1, COXFA4L3, CPM, CPN1, CRB1, CREM, CRISPLD1, CRKL, CROT, CRTAC1, CRTAP, CRYL1, CS, CSF3R, CSMD1, CSMD2, CSRP2, CSRP3, CST7, CSTA, CTBP2, CTNND2, CTSC, CTSH, CTSS, CTTNBP2, CUBN, CUL5, CWH43, CXCL12, CYBB, CYFIP2, CYP17A1, CYP2U1, CYP7B1, CYTH4, DAB2, DACH1, DACT1, DAPK2, DAPK3, DCBLD1, DCBLD2, DCHS1, DCTD, DCUN1D5, DDHD1, DDO, DDR2, DDX24, DECR1, DENND1B, DENND2A, DENND4A, DENND5B, DEPDC7, DGAT2, DGKG, DGKH, DGKZ, DGLUCY, DHH, DHRS7, DIS3, DKC1, DKK2, DLAT, DLC1, DLEC1, DLGAP1, DLK1, DMGDH, DMRT2, DNAJB13, DNAJB2, DNAJB4, DNER, DOCK2, DOCK3, DOK5, DOT1L, DPEP1, DPP10, DPP8, DPY19L3, DRAM1, DRC11, DRP2, DTL, DTNA, DTX3L, DUSP22, DUSP26, DUSP3, DUSP8, DYNC1I1, DYNLL2, E2F8, EAF2, EBF3, ECHDC3, ECHS1, ECRG4, EDA2R, EEF2K, EFCAB5, EGFL6, EGFLAM, EGLN3, EGR1, EIF5, EMP2, ENDOD1, ENOX1, ENPP7, ENTPD6, ENTREP1, ENTREP2, EPB41L3, EPB41L5, EPDR1, EPHA3, EPHB2, ERAP1, ERBB2, ERBB3, ESR2, ESRRG, ETFA, ETFDH, ETFRF1, ETNK2, EYA1, EYA4, FA2H, FAAH, FAAP100, FABP3, FABP5, FAM114A2, FAM131B, FAM135B, FAM171A1, FAM184A, FAM20A, FAM43A, FAM78A, FANCL, FAR1, FARP2, FAT3, FAT4, FBLN5, FBN2, FBP1, FBP2, FBRSL1, FBXO22, FBXO40, FBXO5, FDFT1, FEM1A, FERMT2, FGF18, FGF9, FGFR1, FGFR3, FGFR4, FGFRL1, FHL1, FHL2, FIGNL2, FITM2, FKBP5, FLT4, FMN2, FMO3, FMO4, FMOD, FNDC1, FNDC5, FOXG1, FOXK2, FOXO6, FOXP2, FRAS1, FREM1, FREM2, FRMD3, FRMD4A, FRMD5, FRMD7, FRMPD4, FRZB, FSHR, FST, FSTL1, FSTL5, FYB1, FZD3, FZD4, G3BP1, GABARAPL1, GABRA1, GABRB2, GABRD, GABRG2, GADL1, GALNT15, GALNT6, GANC, GAPDH, GAS2L3, GATM, GBGT1, GCH1, GDA, GDAP1L1, GDPD1, GFRA4, GJA9, GJC2, GLDC, GLDN, GLI2, GLIS2, GLO1, GLRX, GLRX5, GLS, GLUL, GNA12, GNAZ, GNB3, GNMT, GOLM1, GPAM, GPC1, GPD1L, GPD2, GPI, GPM6B, GPR146, GPR155, GPR160, GPR174, GPR20, GPR37L1, GPR39, GPR65, GPR68, GPR85, GPRC5B, GPRC5C, GPT2, GRAMD1B, GRAMD2A, GREB1L, GRHPR, GRIA1, GRIK4, GRM4, GRM7, GSTZ1, GXYLT2, HADHA, HADHB, HAGH, HBEGF, HCLS1, HCN3, HECW1, HELZ2, HEPACAM, HINT2, HIPK2, HK1, HLA-DMA, HMGB2, HMGN2, HOMER1, HOMER3, HOXA2, HOXA4, HOXD10, HPCAL4, HPGD, HSP90AA1, HSPA2, HSPA8, HSPB2, HSPB7, HSPBAP1, HSPH1, HTR1A, HTRA3, HYAL1, ICOSLG, ID4, IFIH1, IFT20, IGF1R, IGF2BP2, IGF2BP3, IGFBP5, IKZF1, IL10RA, IL13RA1, IL17RA, IL17RD, IL2RB, IL2RG, IL33R, IL6R, INAVA, INKA1, INSIG1, INSYN1, IQSEC3, IQUB, IRAG2, IRAK2, IRF1, IRF7, IRF8, ISM1, ITFG1, ITGA11, ITGB2, ITGB6, ITGB8, ITM2C, JAK3, JCHAIN, JMJD6, JPH3, JUN, KANK4, KAZALD1, KBTBD11, KBTBD12, KCNC2, KCNH2, KCNH6, KCNJ12, KCNJ2, KCNJ5, KCNK1, KCNK17, KCNMB1, KCNN1, KCNN2, KCNQ5, KCTD15, KEL, KERA, KHDRBS2, KHDRBS3, KIAA0319L, KIAA0408, KIAA0586, KIAA1549L, KIF1A, KIF3B, KIRREL1, KL, KLF11, KLF13, KLF15, KLF4, KLHDC1, KLHDC8A, KLHDC8B, KLHL22, KLHL3, KLHL4, KREMEN1, KRT12, KY, L3MBTL3, LAMA2, LAMB1, LAMB2, LAMB4, LAMC1, LAMP3, LANCL3, LAPTM4B, LAPTM5, LCP1, LCP2, LDHB, LGALS2, LGALS3, LGI1, LGI2, LHFPL5, LINGO1, LIPA, LITAF, LMCD1, LMOD2, LMTK1, LONRF1, LOX, LPAR6, LPL, LPP, LRP11, LRP4, LRRC2, LRRC3B, LRRC58, LRRC8D, LSAMP, LSM5, LTBP1, LTBP2, LUC7L3, LY96, LYZ, MACROH2A2, MAFA, MAGI1, MAML3, MAP2K6, MAP3K15, MAP4K4, MAP7, MAPKAPK3, MAPT, MASP2, MATK, MATN2, MATN4, MC5R, MCCC1, MCEE, MCOLN2, MDGA2, ME1, ME3, MEGF10, MELTF, METTL6, MEX3A, MFAP2, MFAP5, MFN2, MFNG, MGP, MGRN1, MID1IP1, MID2, MIEN1, MIGA2, MIPEP, MKX, MND1, MOV10, MPEG1, MPHOSPH10, MPP1, MPPE1, MPZL2, MRPL15, MSI1, MSS51, MSTN, MTCL1, MTCL2, MTFR1, MTFR1L, MTHFD2, MTSS2, MTTP, MUSK, MYBPC1, MYBPC3, MYBPH, MYCN, MYF5, MYH15, MYL1, MYL10, MYL2, MYLK4, MYO10, MYO15A, MYO1F, MYO1G, MYO7B, MYOCD, MYOM3, MYOT, MYOZ1, MYOZ2, NAPEPLD, NCAM1, NCAM2, NCF2, NCF4, NCMAP, NDC80, NDRG4, NEBL, NEFL, NEGR1, NEK1, NEO1, NFASC, NFKBIE, NFYC, NHERF1, NHSL3, NID1, NLGN3, NLRC3, NLRC5, NMNAT1, NNT, NOCT, NOS1, NOTUM, NOVA1, NPL, NPM1, NPR2, NPR3, NPTX1, NR2F1, NR2F2, NR4A3, NR5A2, NRCAM, NRG1, NRG3, NRGN, NRN1, NRP2, NRSN1, NT5C1A, NT5C2, NT5C3B, NT5DC1, NTMT2, NTRK3, NUCLEOLIN, NUDT13, NUSAP1, OBI1, OBSL1, ODF2, OGN, OGT, OIT3, OLFM1, OLFML2A, OLFML3, OPCML, OPHN1, OSBP2, OSR2, OTUD7A, P2RY1, P2RY6, P2RY8, PADI3, PAK1, PALM, PALMD, PAMR1, PANK1, PAPLN, PAPPA, PAPSS2, PAQR7, PARK7, PARVB, PARVG, PATZ1, PCARE, PCDH10, PCDH18, PCDHGA4, PCDHGC3, PCGF3, PCMTD2, PCSK1, PCSK6, PDE4C, PDE4D, PDE8B, PDGFD, PDK1, PDK3, PDK4, PDLIM5, PDP1, PEAR1, PENK, PER2, PEX7, PFKFB3, PGAM1, PGM1, PGM2L1, PGP, PGPEP1L, PHEX, PHF2, PHF3, PHGDH, PHKA1, PHKB, PHKG1, PHOSPHO1, PHYHIPL, PIBF1, PIGF, PIGY, PIK3AP1, PIK3CD, PIK3R5, PIK3R6, PITX2, PKM, PKP1, PLA2G12B, PLA2G4F, PLA2R1, PLAG1, PLBD1, PLCB4, PLCG2, PLCL2, PLD4, PLEK, PLEKHN1, PLEKHO1, PLIN2, PLN, PLP1, PLPP2, PLPP7, PLSCR5, PLXDC2, PLXNA2, PLXNA4, PLXNB1, PLXNC1, PM20D2, PMEL, PMP2, PMP22, PNISR, PNPLA2, POLA1, POLQ, POMGNT2, POPDC3, PPARA, PPARGC1A, PPDPFL, PPFIBP2, PPIF, PPM1D, PPM1E, PPM1J, PPP1R1C, PPP1R36, PPP1R3C, PPP1R3D, PPP2R2C, PRDM11, PRDM4, PRELID3B, PRIMA1, PRKAB2, PRKAG3, PRKAR1B, PRKCB, PRKCH, PRKCQ, PRKG1, PRMT8, PROSER1, PRPS2, PRR5L, PRRX1, PSPH, PSTPIP1, PTAFR, PTCH2, PTGER3, PTGS1, PTK2B, PTN, PTP4A3, PTPN13, PTPN21, PTPN22, PTPN6, PTPN7, PTPRC, PTPRF, PTPRG, PTPRJ, PTPRM, PTPRQ, PTPRS, PTPRT, PTPRZ1, PYCR3, QKI, RAB19, RAB33B, RAB36, RAB9B, RAC2, RAD21, RALA, RANBP10, RAP1GAP, RAPGEF3, RARB, RASD1, RASGRF2, RASL11B, RASSF5, RBFOX1, RBM38, RBM47, RBMS3, RBPMS2, RCAN1, RCSD1, RD3L, RELN, REPS2, RET, RFESD, RFTN2, RGMA, RGS1, RGS18, RHAG, RHOBTB3, RHOG, RHOQ, RHPN1, RNF150, RNF168, RNF213, ROBO1, ROS1, RPGR, RPL3, RPL3L, RPS27L, RPSA, RRAGD, RRM2B, RSAD2, RSPO2, RUBCNL, RUNX1, RXRA, RYR3, S100A6, SACM1L, SAMD8, SAMHD1, SAMSN1, SASH3, SATB1, SBK1, SBK2, SCD, SCD5, SCG3, SCIN, SCN2B, SCNN1A, SCRN3, SDC3, SDK1, SDK2, SELE, SEMA3B, SEMA3D, SEMA5A, SEMA5B, SEMA6A, SEPTIN3, SERPINB1, SERTAD2, SETBP1, SETD7, SFRP5, SFSWAP, SGCE, SGMS2, SH2D4B, SH3BGR, SH3BP1, SH3PXD2B, SHCBP1, SHE, SHISA2, SHMT1, SIMC1, SIRT5, SIX2, SLA, SLC15A2, SLC16A7, SLC19A1, SLC19A2, SLC24A4, SLC25A17, SLC25A25, SLC25A30, SLC25A33, SLC25A34, SLC25A42, SLC26A9, SLC29A4, SLC2A12, SLC2A6, SLC35E4, SLC35F1, SLC35F3, SLC37A4, SLC38A2, SLC38A3, SLC41A2, SLC41A3, SLC44A3, SLC49A4, SLC4A10, SLC4A7, SLC5A6, SLC60A2, SLC6A14, SLC6A7, SLC7A5, SLC9A8, SLC9D1, SLCO5A1, SLIT1, SLITRK3, SLITRK4, SLN, SLX9, SMARCA1, SMC2, SMC3, SMC5, SMCR8, SMIM5, SMOX, SMPD1, SMPX, SMYD2, SNAP91, SNCA, SNCAIP, SNED1, SNTB1, SOAT1, SORBS2, SOX10, SOX18, SOX8, SP1, SPATA7, SPATS2L, SPI1, SPOCK3, SPON2, SPRING1, SPRY1, SPTAN1, SPTB, SQLE, SRCIN1, SRD5A2, SREBF1, SREBF2, SRPX, SRR, SRSF11, SRSF5, ST8SIA5, STARD13, STARD8, STAT1, STAT4, STC2, STK17A, STK3, STRBP, STRIP2, STX19, STXBP5L, SULF1, SULF2, SVIL, SYK, SYNJ2, SYNPO, SYNPO2, SYNPR, SYT6, TAF1C, TAGAP, TANGO2, TAP1, TAP2, TAPBP, TAPBPL, TBC1D16, TBX1, TBX18, TBX2, TBX3, TBXAS1, TCAIM, TCP11L2, TDRKH, TEKT1, TENT5B, TENT5C, TET2, TFEC, TGFBR3, TGM4, THBS4, THEMIS2, THSD4, TIA1, TIMM8A, TIMM9, TJP1, TLE5, TLK1, TLR3, TLR7, TM4SF4, TM6SF1, TMC1, TMC6, TMEM100, TMEM123, TMEM130, TMEM132C, TMEM132D, TMEM171, TMEM255A, TMEM268, TMEM41A, TMEM62, TMEM65, TMEM98, TMOD1, TMOD4, TNFAIP2, TNFRSF11B, TNFRSF8, TNMD, TNNC1, TNNI1, TNNI2, TNNT3, TNRC18, TNS1, TOB1, TOM1, TOM1L1, TOM1L2, TP53BP2, TPBG, TPH1, TPM2, TPPP, TPPP3, TRAF1, TRAF4, TRAF5, TREM2, TRIB2, TRIM2, TRIM25, TRIM36, TRIM71, TSHZ3, TSPAN4, TSTD3P, TTL, TTLL9, TTPA, TTYH2, TUBB, TULP1, TUT7, TWIST1, U2SURP, UBAC1, UBALD2, UBE2D3, UBE2G1, UBXN2A, UCHL1, UCP3, UGP2, UGT8, UHRF2, ULK2, UMAD1, UNC13A, UNC45B, UNC5A, UPP2, UROS, USP6NL, UTS2R, VAMP1, VAPB, VEGFA, VIPR2, VOPP1, VPS37C, VSIG10, VSTM4, VWA1, VWCE, WDFY4, WDR41, WFS1, WIPI1, WNK4, WNT5A, WT1, WWC3, XDH, XKR7, ZBED4, ZBTB16, ZBTB18, ZBTB24, ZBTB7A, ZC3H12A, ZC3H12D, ZC3HAV1, ZCCHC8, ZDHHC8, ZFHX4, ZFP36L2, ZHX1, ZMAT4, ZMIZ1, ZNF362, ZNF385C, ZNF536, ZNFX1, ZRANB1, ZZEF1

Column: Table_2.xlsx-D56VSD14-Unnamed_1
Caption: genes were differentially expressed (Q < 0.01, fold change > 2) (Figure 1 and **Table S2**)  Click here for additional data file
Genes (185): ABCC5, ABCG1, ACOD1, ACSBG2, ADAMTS20, ALDH1A1, AMER3, ARHGAP15, ARHGAP45, ARRDC2, ASB12, B2M, B4GALNT3, BACH2, BANK1, BCL11A, BCL11B, BEST3, BLK, CCR7, CD44, CD86, CDKN1A, CEBPD, CEP85, CFTR, CHAC1, CHMP6, CIDEA, CIITA, COL11A1, COL22A1, COL4A5, COL4A6, COQ8A, COXFA4L3, CRB1, CSTA, CXCL14, CXCR5, CYBB, DCUN1D5, DDIT4, DHCR24, DMGDH, DMRTB1, DNAJC6, DUSP8, DYNLL2, EEPD1, EGLN3, ELOVL1, ERBB2, FAAH, FAM20C, FBLN5, FBXL5, FBXO30, FDPS, FKBP1B, FKBP5, FOS, FOXO1, FRAS1, FREM1, FREM2, G0S2, GABRG2, GADD45B, GADL1, GALNT6, GATM, GLUL, GPCPD1, HCLS1, HDAC9, HSP90AA1, HSPA2, HSPA8, HSPB1, HSPH1, ICOSLG, IGF2BP3, IKBKE, IKZF1, IL13RA1, IL2RG, IL33R, ITGB2, JAK3, JCHAIN, JMJD6, KBTBD12, KCTD20, KHDRBS3, KLF15, LCP1, LGALS1, LGALS3, LHFPL5, LITAF, MAP3K15, MATN2, MCOLN2, MEGF10, MGP, MPEG1, MSTN, MTHFD2, MYBPC3, MYO1F, MYOCD, MYOD1, NAXD, NCF2, NFKBIE, NLRC3, NPC1, NPR3, NR4A3, PALMD, PAPLN, PARVB, PCARE, PDE10A, PDK4, PIK3R5, PIK3R6, PLA2G15, PLA2R1, PLBD1, PLD4, PLEKHN1, PLEKHO1, PLPPR4, PM20D2, PNPLA2, PPARD, PPDPF, PPDPFL, PPP1R3C, PPP1R3D, PRUNE2, PTPN7, PTPRC, RAB20, RAC2, RASSF5, RUNX1, SAMD4A, SCD, SCIN, SH3BP2, SLA, SLC15A2, SLC25A25, SLC41A3, SLC43A2, SMAD1, SNAP91, SNTB1, SPI1, SPSB1, SPTAN1, STAT4, SYNPO, TAGAP, TAP2, TENT5C, TGM4, THBS1, THUMPD2, TMEM123, TNC, TRIM63, TRIM66, TTLL4, UBE2QL1, ULK2, USP35, UTS2R, WDCP, WDFY4, ZC3H12A, ZRANB1
